Paper: PMC9288691
Gene lists read by software from the paper's tables and supplementary files (Rummagene). Names were converted to human gene symbols, whatever the organism studied; row order is not kept.

Column: 12985_2022_1845_MOESM1_ESM.xlsx-all_diff_prot_sig-Unnamed_2
Caption: In total, 7975, 689**1**  Additional file 1. The fold changes of all significantly differently expressed proteins in PEDV-infected, BVDV-infected and PEDV/BVDV coinfected cells
Genes (2025): B3GALT6, CHSY1, ANK2, MTMR3, URB1, SLC39A6, MRPL44, AURKB, POT1, EIF2B2, SGTA, MTBP, SEC31A, RAP1B, RCN2, TNIP3, HASPIN, EDRF1, IRF6, SLC39A14, CHEK1, MEST, VAMP7, SAMM50, ERAP2, DDX52, IRF2BP2, MRPS34, BAZ2A, PSMA7, NCOA2, PSME3, PPP4R2, STAT5A, TFRC, VAMP4, PSMB9, CORO1C, NXN, ADK, ATAD2B, ENTPD6, PLBD2, TOP2A, HLTF, COX6A1, CREB1, ZCCHC8, CRIP2, RO60, TXNRD2, CBX3, YLPM1, SUPT3H, EBAG9, EBP, OASL, DECR1, COL12A1, LEO1, CCDC134, PSME2, GPR108, DSG2, SMG8, MLX, NOL11, NAB1, SAMHD1, TGFB1I1, NOB1, CDCA3, PTP4A1, ACACA, BAIAP2, RXRB, VCL, PROS1, HROB, B3GALNT2, TK1, SORL1, MAGEB3, TMEM208, AK3, CASP8, SPOP, ST13, GPNMB, CTC1, ETV3, KTN1, KLHL15, ZMYND10, MRPL49, UPF3B, MRPL22, ATRN, RPL36, MTO1, ZMIZ1, GLUD1, UBR7, C2, PPM1L, TXNDC15, PLAU, ELP1, CBR3, RAB3D, MRPL34, PITRM1, OXSM, LAMA4, HMGCL, THUMPD3, SIRPA, SLC7A5, CAPRIN1, PYM1, TOR1AIP2, RNF11, DYNLL1, PURB, RBP4, GINS3, EGR1, TANGO2, LPIN1, PARP16, MRPL28, MRPL19, SRP54, DUSP4, SETX, CHMP5, CRYAB, AK4, FLNB, RPL14, CAVIN1, PTPN6, YWHAZ, ALYREF, GTF2B, CIRSR, SRSF11, CEP78, IFT80, NUBP1, HSF1, UBE2S, FBLIM1, PPP2R1B, CHTF18, GIMAP4, RRAS2, RFNG, CCN3, TBXAS1, CTSZ, SLC39A10, RAC3, KRT18, CFAP69, CTSC, CUL4B, TMCO1, AIMP1, OTUD5, FAM168A, PPP4R4, VARS1, BCL10, COPZ1, SMCHD1, HSP90AB1, CALCR, KDELR1, AHR, SPTBN2, TMEM123, ECD, PRAF2, ACP2, CD38, CSNK1D, MED10, PLG, MSL1, CCDC12, POU3F3, SMPD1, ABHD14A, NAGA, DERA, SNW1, EPHA2, SURF4, PTBP2, UGGT1, SWAP70, LGALS3BP, POGLUT3, LYPLAL1, PDZK1, SMARCA5, ATXN7L3B, GPKOW, PSMB5, U2AF2, UGCG, OXCT1, STIP1, KCTD5, ACOX1, LTO1, PSPC1, JUNB, NECTIN2, DAO, PAFAH1B3, EPS8L2, TSEN54, ABR, BRAT1, SP110, AATF, GLB1, TAGLN, SAXO6, SDC4, LIPA, DNAJB14, BOLA3, CD58, CASP8AP2, ACOX2, IVNS1ABP, BLVRA, ANXA1, FABP7, EOGT, TRAPPC13, LAMB3, TNFAIP8, ANKRD13C, STMN1, CHAMP1, METTL2A, LAMC2, RIOK1, IPO9, CD86, RAP1A, RGS19, ADGRE5, SH3BP1, SERPINB5, SLC61A1, SPPL2A, HMGB1, PSMC3, RPS21, GET1, ALCAM, DNM1L, HOMEZ, CMC2, GALK1, ACSL5, NXT1, NMNAT3, PDE1A, HP1BP3, RPLP0, C6orf132, RSAD2, MOGS, MRPL33, SREBF1, DCTN2, CHD1, MRPL3, UBE2L6, LSP1, MST1R, PLPP3, PSMB10, IRAK4, RPAP1, ANXA13, QRICH1, CTTNBP2, UPF2, LGALS8, RPL28, RHCG, ZNF512B, TAF3, TIMM17B, TOPBP1, COPB1, GPS1, ATP6V0D2, MRPL18, HDGFL3, GFM1, ANPEP, TTC31, CNP, GRB2, WDR48, TUBA1B, ARG2, RRAS, KMT2A, SLC5A1, LPGAT1, LIPG, HSPG2, PPTC7, WDR45, PSMD10, PNP, BST1, REEP3, KARS1, SOD3, PFN2, GFPT1, FOSL1, NOSIP, SELENBP1, TADA2B, GIPC1, CERS4, FILIP1L, NCAPD2, HMGB2, MRPL30, FAM111A, TRPV6, TPBG, GOT1, HUS1, TACC1, ACAP2, UBE2Z, TMEM231, SORT1, NSFL1C, CMPK2, ITGB5, TTF2, NRF1, HMBOX1, UGT2A3, NGFR, SERINC1, RFWD3, SNX5, BICRA, PLEK2, CACNA2D1, LIG3, LSR, EMD, SLC16A3, SAR1B, ARIH2, CDC42BPA, WDR6, RPS6KA1, NAGPA, ITPKC, RPL7L1, PSMD8, CDC42SE1, SIX2, RPL13A, AKAP12, SAFB, SLC30A7, TPM1, MEF2D, VPS8, UBR4, MGAT1, WDR43, ZDHHC3, DNAJC7, ALDH1A2, POLR3G, TGFB1, VRK3, GMPS, FNBP4, LGALS3, DTL, GNAZ, NT5C2, STK38L, MED19, ARRB2, ADAMTS1, DDOST, KATNA1, ASB6, RHPN2, NIPSNAP3A, USP14, FMN1, GSN, CASP10, RHOC, ALDH1A1, MYADM, GPSM1, AAMP, CKAP5, PLEKHS1, COPB2, NFIA, HERPUD1, LASP1, RPL11, SIRAL1, GGT1, HSPB8, KHNYN, PSMD14, BTF3, MYOF, PMPCB, NFXL1, BPGM, SNX10, ENPP5, ST3GAL4, B4GALT7, COPS7A, SSR4, PICALM, RTN1, TACSTD2, SRA1, SHKBP1, VWA5A, GALK2, PPP4R3A, SNX12, TALDO1, GATC, SEC23B, PCGF5, NPM3, GSTK1, CAT, ZNF593, RAB2B, SEMA4B, CHST3, PPAT, MET, FAM133A, NR4A1, SPAG5, SPCS3, LY6D, FAM114A1, RPS8, STAT1, DHODH, SIL1, RPL27, BANF1, MBOAT1, RBM18, HERC5, PXYLP1, CCDC91, ENDOD1, TNPO1, DDA1, PRODH, PRDM10, ATP1B3, SSR3, ATP1A2, USF2, LIAS, ARF3, PCCB, IER3IP1, FRK, RELB, NPM1, MRPL42, C19orf25, MRPL43, ABRAXAS2, DDAH1, SPINT1, WBP2, MAP1B, PRPS2, CCDC126, NELFE, SGSM1, MARVELD2, ACAT2, SCYL3, SLC2A13, SLA2, GAS2L1, RPA1, GPAT4, TNFAIP2, TMED5, POU2F2, RPS6KA3, MDH1, RPS3A, CPNE3, ZNF326, PIK3AP1, CRYZ, SLC5A8, TMEM147, MCM4, CDC34, ATP6V1A, ATPAF1, PPP1R10, RABGAP1L, CAST, EPN2, MSN, B4GALT4, DDX20, RBM8A, ALG1, MSRB3, ASB9, TRMU, SRPRB, WLS, SF3B2, HMGCS1, PAG1, HEATR1, MAN1B1, MRPL46, MCEE, KDM3A, TFPI2, APOA1, ABCC2, PKMYT1, SLC7A6OS, ACP6, RAB11FIP2, MRPS11, PPP4R3B, COQ9, MARCKS, TUBB2B, UBAP1, GALNS, TF, SETD7, DCAF8, HERC6, MRPL41, CDKN2C, PODXL, PTPN1, NDUFAF5, DPY19L4, FBXW11, RPS2, ZNF569, PSMC6, ALDOA, KGD4, NUS1, DEGS2, HAUS4, CNPY3, MCMBP, ENPP7, POLR1C, DDT, PXN, RNF2, PIK3CD, DHRS13, FAM177A1, PEPD, DNAJB6, HSPA4L, KRTCAP2, ENTPD7, TRA2A, GLIPR1, KIF3A, RPL37A, VMA12, PTGR3, MRPL45, VAMP5, TOR1AIP1, LOXL2, MVD, C1orf116, CNPY4, FITM2, FUOM, CDC123, CNOT9, TNS1, ZCCHC2, ANAPC1, ARID1B, TIGAR, BTF3L4, NUDT2, SH2D4A, YIPF6, SWT1, RPS23, PTPN2, PPP6C, IPO11, MICU1, VPS13C, ATP6V1E1, CLEC11A, ABCB6, DLD, RCC1L, UBE3A, PSPH, NCKIPSD, BCL9L, GPRC5A, ALB, MRPL1, CDPF1, STAU2, UTP18, CCDC167, CPS1, MRPS23, MCL1, METTL18, E2F4, PTS, CCAR1, FKBP3, DIPK1A, DNAJC14, TRIM11, BTAF1, SFPQ, CLDN3, KCNJ5, PRKAR1A, MATR3, KIAA1217, OSTC, CDK7, VPS28, LZTS3, KIRREL1, ANKRD22, GPRIN1, GK, CEP44, SLC35A3, STEAP2, TRIT1, TRIM52, GMPR, CEBPB, EPS8L3, NSDHL, SIRT7, ARCN1, IGSF8, WDR36, RPS6, OGT, ETFA, SLC38A9, NEK6, DPP7, CDC27, ETFB, GNB4, AHCYL1, TIMM17A, BTBD2, PADI1, SLC7A1, TUBGCP4, BTD, VANGL1, TSPAN1, BCAR3, CEP55, ATAD2, DTD1, LSM14A, PTPRZ1, PDLIM5, PIP4K2C, LETM1, RAP2A, ARFGEF1, RMND1, ZC3H14, PYGB, NCK2, ATXN3, NEU1, DNAJB1, DAB2, TRIM33, TMT1A, PPL, SAMD9, RPS13, EXOSC8, EVA1A, DNM3, CAV2, TMEM62, BLVRB, ALDH2, MARK3, EMC3, CTSL, RCAN2, CDYL2, FUBP1, REL, ASPH, CTSH, TEAD1, MRPL2, MRPL15, SLC25A15, RHOD, FAH, APH1B, CPTP, UTP11, TBCE, LAGE3, SARNP, HSPB1, EPSTI1, SLC16A7, MIER1, GSTA1, KBTBD2, GYG1, UGDH, KIF2C, XPA, FEN1, EPCAM, PANK3, COPS6, GLS2, GCLM, NADK2, SMAP1, DST, TRIM47, HIBCH, GALC, TRMT61A, PTPRJ, NDUFS4, WRAP53, BCAM, NONO, ISG20, MTF1, CTSS, MVP, C2orf76, CTPS1, MAFF, SMC5, SLC1A4, RTF2, CHTOP, CTSD, ERI1, HECTD1, CYS1, PKM, APEX1, ERLIN1, ABCC3, IMP3, HSPA9, TNFRSF6B, BAG5, DHRS3, METTL5, MPP7, NUBP2, PTAR1, PSIP1, TMEM129, MRPL58, ARL5B, CERS5, SMARCE1, DLG1, BABAM1, DNASE1L1, MRTFA, CISD2, DPH5, VAT1, H3-3A, VPS4B, GALM, SUGP2, NUDT4, ACYP2, MRPL35, REEP5, ENDOG, GPS2, GBP1, ARL2BP, PNN, DCPS, PDCD11, UBAC1, JAG1, ARL3, DPPA4, APOH, ZNHIT3, HMOX1, ACKR3, PSMD4, EXOSC6, FADS1, ITGB1BP1, TSNAX, COTL1, LXN, HSD17B12, PEX5, HERPUD2, RRAGA, ALDH4A1, EHMT1, UBA2, WRN, WDR37, GGPS1, RNASET2, OVCA2, MXRA7, PTK2B, SMARCC1, SMYD3, RPS9, OAS2, SQSTM1, RBX1, PSMD1, C12orf43, TRAF3, ITGA10, PDK2, UPRT, PLD3, SLC2A1, DNMT1, MGST1, ARHGAP1, IL18, TSN, PTGFRN, ADA, RAD54L2, CDCA5, AARS1, CELSR1, SAP30L, ANXA6, RNMT, PDHB, OSMR, SLC25A20, MBD1, SREBF2, ATP6AP1, ZFYVE21, GNPTAB, ASAH1, CUL1, ANKS3, CKMT1A, NFIL3, GRWD1, MRPL21, PGAM5, DNAJC15, PARP3, RNASEL, APEH, RCOR2, BTBD9, ARL15, BCAT2, RACK1, UBXN4, IYD, CHD8, HES1, DARS2, FYB1, CDC40, ELP2, ANXA8, STRADA, TCF25, TBL1XR1, EML2, FMO5, ERCC2, OCLN, MRPS25, SMARCC2, API5, AIFM1, EIF4A1, BMI1, ABITRAM, TAF9B, PDXDC1, AHNAK2, FTH1, ME1, PTPN12, HM13, TFCP2, TUBB, WDR75, PRR11, A2M, CHD9, SPDL1, EIF3L, UBA3, PRKCA, RPL35, APBB2, NT5E, HEXA, RCAN1, UFL1, MAT2B, PHF6, MED22, TOR3A, TAX1BP3, NEDD9, CLINT1, HNRNPA1, CASP7, CD47, DNAJC21, SASS6, VNN2, LRRC47, GUK1, FBXO22, NSMCE4A, MANF, RAMAC, ZC3H15, ERBIN, EEA1, SNX14, COQ3, DNAAF5, OLFML2A, EPB41L2, WIZ, ZNF280C, TNPO2, MRPS16, RBKS, MCM2, SNX6, GNPNAT1, POLE4, ENTPD5, KXD1, IFIH1, TPT1, ITPR1, MISP, RPAP3, FHL1, CSE1L, CDH1, DYNC1I2, KDM4A, VTN, AIP, USP33, NANS, NLRC5, XTBD1, ECE2, TSC22D1, BICD2, H1-6, BAZ1A, GPT2, PRKAR2A, PDP1, ZSWIM8, PCK1, GNAI1, DPM3, SLC6A6, CHCHD7, LANCL2, PAPSS1, SEC61G, B3GNT7, KIF11, OPLAH, JAG2, TRMT1L, MARCKSL1, ERH, SMG5, IMPDH1, STXBP2, FRMD6, HUWE1, BZW1, JUND, EHD2, EEF1A1, ACADM, ASDURF, AK1, FNDC3A, RICTOR, RBM6, LOXL4, OAS1, PHF11, RILPL1, PLPP2, PSMD12, WIPI2, FDX1, COX19, STX6, AP1S2, CALU, MRPL48, IFIT5, HADH, TRIM3, MTMR14, POFUT3, MRPL14, TTF1, STAT3, GDE1, SUN2, CDC7, DHCR7, PLEKHN1, CXCL8, GGH, FARP1, CMAS, ADAM10, TRIP11, RRP9, ETS1, GEMIN4, PC, YRDC, MUS81, PAX2, PHGDH, TOR1A, CEP120, SMIM11, RIOX1, TARBP1, LDLR, CRELD2, PSMD3, FANCD2, DHRS7, RHOB, ORMDL1, SAT2, SNX30, DLG3, ISCU, NAB2, PPP6R1, PUS7, B9D1, SETD2, DHX29, ZDHHC20, RPS11, DDRGK1, AP3D1, KIF2A, CCDC50, RETREG2, RCOR3, CD109, TSR2, RASSF4, LONP2, IL1RAP, ANKRD40, VPS13A, QRSL1, MAL, SEC61A1, IDO1, ELF3, PSMA4, RPL21, PUS1, BRCA1, AHCY, PSMC2, GANAB, TRIM24, MRPS18A, ELP5, CD40, ACTL8, COQ2, TRAF6, RPL17-C18orf32, AP4B1, PPM1H, THUMPD2, CHMP7, GNB1L, BABAM2, PAXBP1, STX7, AACS, MTHFD2, TFIP11, JMJD6, SKA1, TEC, SNRPF, PEX3, EWSR1, ZFYVE27, MRPL13, DYNC1LI2, PDLIM2, COG7, RPN2, CTIF, INPP1, SNX2, SHFL, RPS3, DNTTIP2, PABPC4, KCTD12, PHLDB1, COG1, HSDL2, RHBDD1, PHF5A, DNAJB4, ATF7IP, SOD1, MON1B, ADA2, CNTRL, FBXL15, HHAT, LGMN, HDHD3, GLO1, CINP, SLC3A1, ASCC1, RELA, AIMP2, EFHD2, TECR, IMP4, PUS7L, GNAS, MRPS30, TNIK, AK6, MSH3, LSS, ACSS2, HNRNPA3, CDC6, PSMB7, SLC75A1, MTRF1, CDC26, IGF2R, NDRG2, CEND1, NSMCE1, ELP3, THBS1, FCHSD2, RPS6KB2, UAP1L1, NAMPT, SNX7, IL27RA, TINAGL1, CTNNAL1, WDFY2, GALE, TPX2, MAP2K2, ZFAND1, TERF1, PKP3, IARS1, DOHH, CYP4F8, PRMT5, ERAL1, ENPP4, PNPLA8, REX1BD, CDS2, KANK1, RAB34, TTC39A, GNS, IFIT2, KIF15, NINJ1, SUB1, ACADVL, ATP11B, LPCAT3, TDRKH, GRN, EEF1D, RALA, MRPS2, KIFAP3, ERCC6L, FRA10AC1, HK2, PTGR1, SLC10A7, MOCS3, PIGK, YWHAQ, PRCC, KRAS, HNF1B, YAP1, ORMDL2, SECISBP2, PKD2, MAFG, ACAP3, HEXIM2, ICAM1, ERBB3, SDC3, ARF4, RRM2, LMO7, SLC25A1, CSRP1, NES, HSH2D, CHTF8, DHCR24, RPS17, ARHGEF16, SLC27A2, FASN, NEDD8, ACAT1, PFKFB3, IFT22, CPOX, NUDT21, FAR1, RPS6KA5, IGF2BP3, CLP1, MAP2K6, NUP50, DNMBP, NUCB1, BNIP1, FOSL2, MDK, RPL34, FOS, DPAGT1, GTF2H2, VCAM1, CD74, TRIM28, BASP1, BUD13, ACSL3, AHNAK, FAM111B, GINS1, PATJ, PIGU, DNLZ, ADH5, PCK2, LDHB, RPA2, KDM5B, PDPK1, IREB2, NOS2, CHCHD1, MORC3, CHCHD2, TBL1X, ECT2, PIGW, PSMB6, AURKA, CHCHD4, ERI3, SLC3A2, SGPP2, MCM5, SLC36A4, SNRPA1, APOO, SLC35A2, ATP13A2, ZBP1, LTA4H, MAEA, SUMF1, SMS, ADORA2B, PSMB2, CAP1, LCP1, NDUFA12, DNAJB12, PRPF38A, LPCAT1, SGPP1, POLR1G, TMCC3, TMEM243, MON2, CBFB, CS, TRIM22, VAPA, ZMYM4, SRP9, WDR26, EME1, UBE3B, ACBD3, APLP2, MND1, CEP43, RBM14, TMEM161A, KIAA1191, STK4, RBIS, H2AC21, TPR, METTL16, GNG2, DDX60, PACSIN3, BIN1, TXNRD1, SMIM10L1, MTG2, RBM25, NACC2, SUMO1, QSOX1, RAB11FIP5, COLEC12, RALGAPA1, MTFR2, ALG12, NABP1, ERG28, RPS18, SYT11, R3HDM2, PSMC4, XPO5, ISOC2, RPL18A, OPTN, ARFIP1, UEVLD, NT5C3A, OAT, TIMM22, MSTO1, SLIRP, NR3C1, ACLY, ATF3, DNAJC9, WARS2, TLN1, CHPF, HSD17B8, SRI, TBK1, RNF114, PUF60, POP1, SCAMP5, HERC1, PRKD2, CLDN4, DNPEP, ITIH4, MTPN, CD44, CENPF, CLPTM1L, MIX23, GRAMD1A, RSF1, PFDN5, PSMC1, NSA2, TARS1, CDCP1, MYO7B, SLC1A5, SUPT16H, SYNGR2, PSAP, L1CAM, PRKAR2B, MGRN1, RELCH, SSRP1, TMEM184B, RAB24, SF3A1, RPRD1A, SLC6A9, BLOC1S3, TMEM59, PHYHIPL, PICK1, TPPP3, IFIT1, VLDLR, MPHOSPH10, ERLIN2, ALKBH5, PGRMC1, SNRPC, RPL27A, GTF2I, PDIA5, SLC5A3, FKBP5, HSD11B1, S100A3, UBE2J2, TGFBR2, DCAF7, SCD, UBE2V1, PDPR, FUCA1, PGCKA1, ATP1A1, TASP1, LRATD1, MRTFB, ANKRD29, POMT2, TELO2, ACTBL2, EIF2AK4, B4GALT1, LPP, RB1, PLA2G7, TNKS, GNA13, ZFP36, FERMT1, AHSA1, NOL10, GLRX5, PHLDA2, TPP1, GAPVD1, RBM12, TNFRSF21, HSBP1, KLF16, ELMO1, GBGT1, ADGRL2, POLB, GYG2, MSMO1, APOB, DDX59, PDRG1, SCAI, POLRMT, RPL38, IGBP1, BCL2L11, BDH2, PFDN6, LYPLA1, ISG15, YARS1, SMIM26, NME7, PACRGL, MRPL24, TNFRSF12A, RPL26L1, MRPL47, SRPRA, ZNF277, CYP51A1, CHM, TMEM186, CLSTN1, NCK1, VAMP2, CPD, POU2F1, PDK3, PET100, NPEPL1, CALML4, ADHFE1, CDC42, TSPAN6, SMARCA2, TUBA1A, TRIP13, SAMD1, PLSCR3, MKI67, TSPAN13, TAP1, PHF10, ELOVL1, ACTR8, SLC35F6, SERPINE2, FHL2, UBAP2, GYS1, PRTFDC1, CDIPT, NFATC2, DCTN1, DAZAP2, FIRRM, TXNL1, SH3KBP1, BNIP3, CLCC1, KNTC1, POMP, RPS15, STX18, CAV1, THAP11, TCEANC2, SMTN, DACH1, RPL19, STRBP, MFSD6, CROT, SCGN, SULT2A1, PLXDC2, MCF2L, EIF2AK2, PAF1, SLC23A2, IMMP1L, PTRH2, RFXAP, TRIM25, MRPS26, DTYMK, SAMD4B, CUX1, UNC93B1, TCTN1, ACBD6, UBE2C, MX1, SPTBN1, NUP210, PITHD1, IP6K1, NOP9, COL17A1, GPX4, AUP1, RGS20, RIOK3, GMPR2, RPS5, RPL4, DRAP1, ARPP19, AMD1, CLIP1, STX10, CBX1, ISYNA1, CAVIN3, RPL6, AGPAT4, TRIM26, GSDMD, ZNF706, MPHOSPH6, HPF1, BAP1, PHF20, RAB5A, HIF1AN, ATP2A2, CTSB, ADRM1, ATP1B1, COPS2, NCOA4, RABGEF1, FKBP8, PNPLA2, ASPM, MIB1, ADD3, PRKAB1, SC5D, CLDN1, PSAT1, MCM7, ZBTB20, MAL2, RAF1, RPL32, TRADD, NPC2, SLC37A1, CEP85, GPRC5C, ELOVL6, LDAH, VDAC3, PNPT1, PRKCD, HIP1, VBP1, MRPS15, PCCA, SIM1, NKTR, MRPL27, MMAB, DNAJA1, EIF4H, PSMA1, CREG1, TBP, COPA, MOCS1, CRNKL1, DGUOK, AKT2, PSMD13, TM4SF1, PNKD, MRPS22, ELOF1, SEC63, TOMM22, SEC61B, SOS2, ZCCHC10, RBM19, THRAP3, SRP68, PLEKHG3, RABEP1, PSMA3, CD14, KPNA6, COX10, CD300A, DCTN3, S100A9, MAN2B1, RPL13, TRNAU1AP, PRR14, HILPDA, SLC6A12, CHMP6, AHCYL2, RPL3, RPS19, PDCD6, PHF3, LMF1, CDA, SELENOF, PSMB3, NFYC, MRPL32, MYO5B, PSMD6, HMMR, ICAM2, VIL1, AASS, MOCS2, CSNK1A1, CCNL1, PLLP, ZYG11B, TGS1, RIGI, CDR2L, SLC25A28, TOMM7, RHEB, MBOAT7, SLC17A5, NMI, DOK1, MAP2K1, ANP32A, ABCG2, ACOT4, ACADSB, SLC38A1, SOX17, RAB18, NFATC2IP, ACTN4, TEAD4, SBNO2, DDX47, GATAD2A, VKORC1L1, RGP1, ACSM2B, DR1, CSTF2T, CMTM6, FOXJ3, LAMTOR5, KLHDC10, NUDCD2, ABCC5, AP1S3, ARL4C, IFI44L, GNL3L, MFGE8, SEMA3C, TAF9, TBC1D1, RIPK1, HSPA4, CD164, RIDA, EIF1AD, IFITM2, DCUN1D5, GRK6, CKMT2, RYBP, TMEM87B, HOGA1, ABCE1, SPN, COPS4, SELENOH, CALD1, ELF1, MGAT2, IDE, MAK16, SRP19, PELO, GNL1, ABCC4, FDFT1, ATP2B4, DAG1, SMIM1, SRP14, SDR42E1, SLC30A6, DHFR, MRPS31, HMGN5, GOSR2, SPTY2D1, GAPDH, ITM2C, CNEP1R1, LAMA3, BID, DCAF1, PSMD7, ANP32E, DPH6, MAFK, FADS6, SEC24D, TRIR, TMEM222, TMEM38B, GOLPH3L, PSMD5, KIF5B, SPTAN1, IRF2, AK2, MTX1, STT3A, LIMA1, TOP1, ERLEC1, TPM4, B3GNT3, TLR3, TM7SF2, ELP4, NKRF, RPL7A, VASP, TPM3, SARAF, TMEM39A, CCDC25, RPA3, GUSB, VKORC1, MB21D2, DCAF6, CYP39A1, OGDH, RNASEH2A, SEPTIN11, UTRN, CBS, RBPMS, BACH1, ECHDC2, TRAM1, TREX1, RPRD2, PTPRK, HEATR3, EXD2, NPEPPS, RAB11FIP3, LYRM7, MMAA, TM2D2, ATP13A3, HMOX2, PSME1, OGFOD3, BAIAP2L1, PLAUR, RTN4IP1, CYB5R4, HELLS, PPP1R2, NHERF2, KIAA1143, RAD51AP1, GPX8, RPL29, LIMCH1, EHD4, IQSEC2, MGAT4B, ARHGDIB, TMUB2, ACSL4, INO80B, ARL1, PWP1, RDH10, METTL1, TLX3, CHRDL1, MRPL37, ZNFX1, NUB1, IPO4, FASTKD1, ASF1A, POGK, RBBP8, PLIN2, PML, RPL31, LEPROT, DIPK2A, SDF4, SLC38A5, ASNS, PLAT, TIMP3, FLOT2, ABLIM1, RPL23A, TRANK1, LSM3, ATP6V1C2, TBC1D2, RAN, PFDN4, NAXE, ZHX2, SMC6, SART3, BCCIP, ACTR1A, CKS2, RPL24, NUDT3, AAK1, SP100, BAK1, ALDH1A3, MAD2L1, MAP2K3, MRPL57, BHLHE40, RPS15A, TRAF3IP2, SOAT1, FUCA2, NUDCD3, IFI35, NOCT, CDNF, SLC9A6, ITPRID2, MTF2, WDFY1, ACP1, CCN1, DNAJA2, ADD1, ARHGAP27, ASAP2, SCAPER, USP18, EPHX2, LGALS1, UTP25, UGT8, HEXB, CGNL1, RANBP3, KCNK5, CPT1A, SLC25A22
